Source: Rummagene, which extracts columns of genes from supplementary tables. Genes are given as human symbols even where the study used another organism, and not in the table's order.

Genes (25): SUPT16H PIGM SUCLG1 PMPCA OPA1 IBA57 NDUFAF6 NDUFA10 MRPL44 IARS2 GLRX5 COA6 AFG3L2 CARS2 RARS2 MTO1 DLAT EARS2 WARS2 TARS2 MECP2 SUCLA2 DARS2 TRIT1 COX20
Column: ACN3-9999-0-s001.xlsx-Supplementary_Table_1-Unnamed_7; ACN3-13-2354-s001.xlsx-Supplementary_Table_1-Unnamed_7

Genes (128): ADSS1 TWNK KRT5 OPA1 POMT2 SARS2 SEPSECS MECR TTN TOR1AIP1 ITPR1 DARS2 SERAC1 LAMA2 NDUFS4 SUPT16H DLD LSS NIPBL KANSL1 NAXE USP9X MRPL44 ROR2 SPR SUCLG1 CARS2 MPV17 FBN1 DMD CSNK2B ATP6AP1 NDUFAF6 VPS13B DNM2 COL7A1 MYO9A NEB DCX AP4M1 HIBCH AP4E1 TRIT1 PEX1 MICU1 CAPN3 CLTC TIMMDC1 RPL13 LZTR1 STK4 NARS1 NFU1 DCC RRM2B GAA LIG3 LAMA3 KCTD7 NAV2 POLR3A MBD5 WWOX BRD4 VPS13D RPGRIP1L CACNA1A PANK2 COX20 MRPS25 TBC1D7 SLC25A46 VARS1 POMGNT1 NDUFA10 TARS2 PQBP1 DYSF DLAT RARS2 RBM28 PUM1 MYH7 IBA57 MRPL38 CLPP UFM1 TBCK KLHL40 EARS2 SLC25A4 RYR1 NDUFAF5 IARS2 SLC25A42 ETFDH GFPT1 PMPCA MTO1 COL6A2 GMPPB HNRNPK MCOLN1 COL6A1 MFSD8 LMNA SMCHD1 BRAF PRUNE1 LPIN1 MICOS13 AFG3L2 AIFM1 CD151 PTCD3 MECP2 PIEZO2 WARS2 TMEM161B KRT14 TPM2 POGZ NSD2 CHD8 ECHS1 ALDH18A1 SPINK5 TIAM1
Column: ACN3-9999-0-s001.xlsx-Supplementary_Table_4-Unnamed_3; ACN3-13-2354-s001.xlsx-Supplementary_Table_4-Unnamed_3

Paper: PMC13394364
